Paper: PMC9156939
Source: Rummagene, which extracts columns of genes from supplementary tables. Genes are given as human symbols even where the study used another organism, and not in the table's order.

Column: mmc4.xlsx-Supplemental_Table_3-Gene_HGNC; mmc4.xlsx-Supplemental_Table_3-Orthologous_gene_in_human
Caption: highly and lowly expressed. We collated this reference range data into a reference table (**Table S3**)  Table S3. Celltype glycosylation capacities, related to Figure 5
Genes (223): PIGZ, PIGM, EOGT, HS2ST1, TMEM260, RXYLT1, PLOD3, B4GALT4, ST8SIA6, CHST6, ST3GAL4, NDST2, GXYLT1, GCNT7, POMT2, CHPF2, ALG9, ST3GAL5, LARGE1, GALNT13, B3GNT2, ALG10B, HS3ST3A1, ST6GAL1, FUT5, B3GNT6, CHST15, CHST12, B3GALT4, FUT4, CSGALNACT1, CHST14, DPM1, PGAP4, ST6GALNAC5, FUT2, B4GALT7, ALG5, HS6ST2, POMT1, ALG1L2, B3GNT8, CHST4, TMTC4, ST6GAL2, GALNT8, DPY19L1, GLT6D1, GLCE, EXTL1, PIGL, B3GNT3, ST6GALNAC4, CHST11, MGAT1, GALNT18, ST6GALNAC6, MGAT5, ALG8, FKRP, ALG13, FUT6, TMTC3, B3GALNT2, C1GALT1, ST8SIA3, TMTC2, MGAT4B, B4GALNT1, CHST7, HS6ST1, GALNT1, CHST3, GAL3ST2, DPY19L2, STT3B, POFUT4, POMGNT1, GALNTL5, ST6GALNAC2, GAL3ST4, GCNT4, B4GALNT4, ALG14, MGAT4A, CHST1, ALG11, FUT7, B3GALT5, B3GALT6, B3GNT9, CHSY1, ALG10, CHST10, CHST8, GALNT17, DPAGT1, B4GALT2, B4GALT6, HS3ST2, ALG2, ST3GAL1, ST3GAL3, POFUT1, COLGALT1, GALNT3, EXTL2, GALNTL6, LFNG, HS3ST6, MGAT4C, DSEL, CHST5, GAL3ST3, B3GAT1, EXTL3, ALG1, C1GALT1C1, A4GNT, HS3ST1, PIGB, GALNT16, PIGV, B3GNT7, GALNT7, A4GALT, NDST1, GAL3ST1, POFUT2, EXT1, ST3GAL6, GALNT6, GALNT11, ALG12, XYLT1, GALNT12, GALNT14, B4GALNT3, B3GAT3, UGT8, B4GALT1, GALNT4, GLT8D2, GCNT3, B3GNT4, CHST9, RFNG, POMK, FUT9, UGGT2, PIGA, LARGE2, GALNT10, DPY19L3, B3GALNT1, HS3ST5, POGLUT3, STT3A, FUT3, GALNT9, NDST3, GLT8D1, GCNT2, CHSY3, ST6GALNAC3, HS3ST3B1, MFNG, QTGAL, MGAT3, DPY19L4, GCNT1, OGT, DSE, GALNT5, HS3ST4, GXYLT2, ABO, GLT1D1, POMGNT2, CERCAM, B3GNT5, ALG3, B3GALT2, B3GLCT, FKTN, XXYLT1, FUT8, POGLUT2, UST, MGAT5B, B4GALT3, CHPF, HS6ST3, ST8SIA5, TMTC1, UGCG, ALG6, CSGALNACT2, B4GALNT2, FUT1, ST6GALNAC1, ST8SIA4, POGLUT1, B4GAT1, MGAT2, XYLT2, B3GAT2, COLGALT2, NDST4, MGAT4D, QTMAN, B4GALT5, B3GALT1, EXT2, CHST2, POFUT3, UGGT1, GALNT15, GALNT2, ST3GAL2, ST8SIA1, CHST13, ST8SIA2
